Paper: PMC13729674
Source: Rummagene, which extracts columns of genes from supplementary tables. Genes are given as human symbols even where the study used another organism, and not in the table's order.

Column: 13071_2026_7693_MOESM1_ESM.pdf-5-C28
Genes (6): POLR3G, CKLF, CD82, POLR3F, MIEN1, POLR3E
